Paper: PMC5374209
Source: Rummagene, which extracts columns of genes from supplementary tables. Genes are given as human symbols even where the study used another organism, and not in the table's order.

Column: fnins-11-00149.nxml--Unnamed_3
Caption: and two genes for the uptake of exosomes at the NMJ. We mapped these **1**  Overlap of Exosome Functional Gene Set with PerturbDB and HTT InteractomeARF1|3ARF4|5ATP6V1AATP6V1B2ATP6V1B1ATP6V1E1ATP6V1HMYO5A|BRAB11A|BSTX1ACLTCDNM1DNM2YWHABYWHAEYWHAZYWHAGYWHAHYWHAQVPS28VPS25CHMP3CHMP4ACHMP4BCHMP5VPS4AVPS4B
Genes (23): ATP6V1A, ATP6V1B1, ATP6V1B2, ATP6V1E1, ATP6V1H, CHMP3, CHMP4A, CHMP4B, CHMP5, CLTC, DNM1, DNM2, STX1A, VPS25, VPS28, VPS4A, VPS4B, YWHAB, YWHAE, YWHAG, YWHAH, YWHAQ, YWHAZ

Column: fnins-11-00149.nxml--Unnamed_1
Genes (10): APP, FUS, LRRK2, MAPT, PARK7, PINK1, PRKN, SNCA, SOD1, TARDBP

Column: DataSheet4.docx-5-Table_S4_Subset_of_PerturbDB_HTT_Interactome_linked_to_Vesicle_Dynamics_2
Caption: as experimental platform, mHTT size, nature of perturbation, and endpoints, are shown in Table **S1**  Click here for additional data file
Genes (27): AP2A1, AP2A2, AP3D1, ATP6V0A1, ATP6V1A, ATP6V1E1, CDH13, CHMP4B, CLTC, DNM1, HIP1, ITSN1, NAPA, PACSIN1, PACSIN2, PICALM, RAB11A, RAB5A, SH3GL1, SH3GL3, SNAP25, SNAP91, STX1A, STXBP1, SYNJ1, VCP, VPS35

Column: DataSheet4.docx-7-Table_S6_Genes_for_Specific_Forms_of_HmSP_2
Caption: as experimental platform, mHTT size, nature of perturbation, and endpoints, are shown in Table **S1**  Click here for additional data file
Genes (64): CACNA1A, CACNA1C, CACNA1D, CAMK2A, CAMK2B, CDC42, CDK5, CREB1, DAG1, DBN1, DLG4, DLGAP1, DTNBP1, EIF4B, EIF4E, EIF4EBP1, EIF4EBP2, EPHA2, EPHA4, EPHB1, EPHB2, ERC1, ERC2, FMR1, IPO13, ITGB3, KCNA1, KCNA2, KCNA3, KCND1, KCND2, KCND3, MAPK14, MECP2, MTOR, MYLK, PAX3, PAX7, PICK1, PLK2, PPP1R2, PPP3CA, PSEN1, PUM2, RAB3GAP2, RAP1B, RARA, RELA, RHEB, RIMS1, RPS6KA1, RPS6KA2, RPS6KA3, SMAD1, SMAD9, SMN1, SMN2, SNAP25, SNAPIN, STARD13, TNF, TNFRSF1A, TSC1, TSC2
